Paper: PMC11900634
Source: Rummagene, which extracts columns of genes from supplementary tables. Genes are given as human symbols even where the study used another organism, and not in the table's order.

Column: 40659_2025_596_MOESM1_ESM.docx-1-Primer_sequences
Genes (11): NANOG, TRPV1, POU5F1, ACR, GPR55, ID4, GAPDH, B2M, CNR1, SOX2, ZBTB16
